Paper: PMC12232680
Source: Rummagene, which extracts columns of genes from supplementary tables. Genes are given as human symbols even where the study used another organism, and not in the table's order.

Column: pnas.2502484122.sapp.pdf-47-Entry
Genes (5): C5 MAB21L3 ARHGEF15 GPANK1 F5

Column: pnas.2502484122.sapp.pdf-48-S23
Genes (8): RPS25 RPS29 RPS28 HTR1E FAU RPS26 RPS24 RPS27
